Gene lists read by software from the paper's tables and supplementary files (Rummagene). Names were converted to human gene symbols, whatever the organism studied; row order is not kept.

Genes (60): SOX2, ZNF281, POU5F1, NEUROD1, ZBTB7A, YY2, NFIA, E2F4, POU2F3, RORA, STAT3, NR4A2, CEBPD, CEBPA, TBX19, MYC, KLF1, NR2F2, NFIC, INSM1, SMAD5, ZNF582, NFIL3, IRF7, MTF1, SPIB, RXRB, KLF15, HES1, CEBPG, SMAD3, ZNF528, TCFL5, RARG, RXRG, ZNF610, ZKSCAN5, ZFP42, KLF7, ESRRB, ZNF317, NR4A1, ZBTB14, RARB, POU4F2, POU5F1B, ZNF549, ZNF417, ZNF324, TEAD2, ZNF418, NEUROG2, HAND2, TEAD1, CTCF, ESRRA, SOX14, MEF2C, TFAP2C, NFIX
Column: Supplemental_Tables.xlsx-S19-Unnamed_2

Paper: PMC10691551
